Paper: PMC6533644
Gene lists read by software from the paper's tables and supplementary files (Rummagene). Names were converted to human gene symbols, whatever the organism studied; row order is not kept.

Column: Data_Sheet_1.docx-2-Gene
Caption: are summarized in Table 1 and in previous work (13). Medication is reported in **Supplementary Table S-1**  Click here for additional data file
Genes (280): CCN2, IFNB1, PTH1R, C5AR1, C3, EPSTI1, ADGRB1, CST3, TYK2, IVL, MALT1, LRG1, CDKN2A, CCN1, HARS1, MPO, SP3, MSX2, EGR1, INSR, ZCCHC2, FBLN1, SLC22A9, ICAM5, GRAP2, SELE, CLDN16, TP63, HPN, MMP10, IL17F, LTA4H, SAMD8, AARS1, EVPL, HDAC4, PCK1, CTSB, SPDEF, ARID2, C9, CSF3, DPEP1, PTGES, PRLR, ALDOC, HMOX1, IFIT5, SUMO1, NOSIP, FLT3, CXCL10, PLPP1, CD40, HTR2B, PTPRC, CCR2, MAP3K7, EDN1, CERK, FOXP3, F2, PIP5K1B, SNCG, DYRK1A, TNFRSF1B, FABP4, PDGFB, IL10, APOL6, IFI44, C4BPA, SMURF1, CSF2, CFI, CNN1, IL1B, ITGB6, NOS2, GPX2, IFNG, APOH, SCNN1A, HNF4A, SERPINA3, IL16, GDA, ANKRD22, F13B, SLC4A11, F3, MELTF, APOA1, CXCR3, SERINC4, MMRN1, EGF, IL2RA, S100A12, OLIG2, FMO1, APOM, LAMP3, CD40LG, ANXA5, LGALS1, IFNAR2, CCDC88A, CD226, HRG, OAS3, BBOX1, DYRK4, SLC26A8, ETNPPL, AGXT, FLT3LG, HMGCR, ABAT, CERS4, TXN, BCAT2, PTGS1, PIPOX, UGT8, UBAC1, USP18, CALB1, AADAT, CABYR, RSAD2, CCL19, CAMP, IL17A, MUC1, HABP2, CXCL8, HSP90AA1, ITIH1, IRF5, APOD, PTH2R, PSAP, IGF2, RNF123, HSPD1, SMURF2, DSP, DES, TUFM, NAT8, AK5, SLC13A3, IFI27, LGALS8, ITGB1, APBA1, RCL1, NOS3, SGPP1, STAT1, CERS5, VEGFA, CCL5, APCS, PFKFB3, SPATS2L, REN, TNFRSF11B, MBL2, TNFRSF14, MX1, IL1A, DYRK3, FARS2, CCL17, KHK, TRIM33, TTR, C8B, CLCN2, PLAU, PRTN3, OLR1, DYRK2, FGA, COL4A1, SPAG16, GOT1, EDNRA, IFI44L, CXCL13, LEP, HSPA5, SERPINE1, HAVCR1, C1QA, ARG2, TNFSF13B, BCL11A, ZNF155, C8A, C1S, FA2H, GOT2, HERC5, PDGFA, IL6, IFIT1, MMP8, PSAT1, HSP90B1, CAPN3, LGALS12, CTSS, HSPA9, XRCC5, NOB1, AGT, SGMS1, MMP1, CRISP3, SERINC5, BHMT, CTLA4, KRT15, SLC22A2, MDM2, IL22, APOB, SFXN1, SERPINA1, IRF8, MIF, TAT, GPT2, CD55, IL18, FABP3, BARX1, SELP, KNG1, PTGER3, GBA1, IGLL1, MINDY4, S100P, IGFBP1, IL23A, CLDN8, NOS1, DKK1, ARG1, ITGAM, YARS1, BLK, KCNJ1, SGPL1, SERPINF2, KRT7, CXCL16, SERPINA10, WNT10B, SIGLEC1, RETN, RASD2, CASP1, PSAPL1, ISG15, CERT1, TNFRSF1A, PLA2G1B, EYA1, EXOSC3, ETV7, ZNF160, TARS1, S100A9, C6, SH3GLB1

Column: Data_Sheet_1.docx-3-Gene
Caption: are summarized in Table 1 and in previous work (13). Medication is reported in **Supplementary Table S-1**  Click here for additional data file
Genes (65): TRIM33, ARG2, GRAP2, IFI44L, HAVCR1, CCDC88A, EDNRA, IL2RA, IRF5, IFIT5, EGR1, DYRK2, SPDEF, PLPP1, TNFRSF14, ETNPPL, S100A12, CRISP3, RASD2, NOS3, DES, IGFBP1, SCNN1A, CNN1, TP63, PLA2G1B, C6, ARID2, PTPRC, ISG15, MMP1, IL17A, CXCR3, CLDN8, TNFRSF11B, PTGS1, SNCG, APOL6, HSP90B1, IL1A, PSAP, AARS1, CD55, TNFRSF1A, CFI, SLC22A2, PRTN3, HSPD1, SERPINE1, IL23A, TAT, LGALS12, CCN1, C9, IL16, CERT1, MMP10, CSF2, ZCCHC2, IFNAR2, SIGLEC1, UBAC1, SELE, APCS, PLAU

Column: Data_Sheet_1.docx-5-Protein_Name_short; fimmu-10-01029.nxml--Protein_name_short
Caption: are summarized in Table 1 and in previous work (13). Medication is reported in **Supplementary Table S-1**  Click here for additional data file
Genes (15): C6, IRF5, APOL6, SLC22A2, SPDEF, UBAC1, PLPP1, NOS3, CRISP3, S100A12, MMP1, GRAP2, CFI, RASD2, TRIM33

Column: Data_Sheet_1.docx-6-Protein_name_short
Caption: are summarized in Table 1 and in previous work (13). Medication is reported in **Supplementary Table S-1**  Click here for additional data file
Genes (12): GRAP2, C6, RASD2, UBAC1, S100A12, CFI, IRF5, SLC22A2, PLPP1, NOS3, TRIM33, MMP1
